Gene lists read by software from the paper's tables and supplementary files (Rummagene). Names were converted to human gene symbols, whatever the organism studied; row order is not kept.

Genes (11): ABCC2, ALOXE3, APH1A, ARID3A, CARHSP1, CDC50A, DHDDS, EFS, EPG5, MED16, ZNF638
Column: Table1.docx-0-Gene; fgene-14-1208540.nxml--Gene
Caption: Click here for additional data file

Paper: PMC10597645
